Paper: PMC7802183
Source: Rummagene, which extracts columns of genes from supplementary tables. Genes are given as human symbols even where the study used another organism, and not in the table's order.

Column: 12935_2020_Article_1701.nxml--Gene
Caption: the distinguishable expression patterns between the control and experimental groups using heat maps (Fig. **1**)  Basic information of circRNAs after sequencingEPSTI1SNX27RNF138PNNMAP3K4BCL11BCACNA1CINTS8PTPN22
Genes (9): INTS8, SNX27, CACNA1C, PNN, MAP3K4, EPSTI1, RNF138, BCL11B, PTPN22
